Paper: PMC9995587
Source: Rummagene, which extracts columns of genes from supplementary tables. Genes are given as human symbols even where the study used another organism, and not in the table's order.

Column: fnagi-15-1072184.nxml--Up-regulated
Caption: genes when comparing longer-lived individuals with shorter-lived ones in AD patients were shown in **Table 2**  Top 15 differentially expressed genes (DEGs) identified in the meta-analysis comparing the longer-lived AD group with the shorter-lived oneGene symbolsACANTNRC6CST3GAL4-AS1FBXL17KLK8SUCLG2-AS1GAS2L3PKNOX1GNRH1NR0B1ZNF366IL17RBRBM33PACSIN2AREG
Genes (14): DYNC1H1, BLTP3B, EBP, POMZP3, SLC44A5, FBLIM1, L3MBTL1, PLN, LRRC28, ZNF81, PVALB, EZH2, RNMT, DRICH1

Column: fnagi-15-1072184.nxml--Unnamed_3
Genes (13): IL17RB, ACAN, NR0B1, TNRC6C, PACSIN2, GNRH1, RBM33, FBXL17, KLK8, AREG, ZNF366, PKNOX1, GAS2L3
